Paper: PMC3849932
Source: Rummagene, which extracts columns of genes from supplementary tables. Genes are given as human symbols even where the study used another organism, and not in the table's order.

Column: 1471-2350-14-100.nxml--Gene_SNP; 1471-2350-14-100.nxml--Gene; 1471-2350-14-100.nxml--Gene_locus_location
Caption: of disease defined by BTS steps (1–5), both with the same direction of association; rs2305**4**  Association of key GWAS SNPs with asthma severity defined by BTS steps and atopyGSDMBIL33IL18R1IL1RL1SMAD3IL2RBPDE4DCRB1RAD50
Genes (9): PDE4D, IL33R, GSDMB, CRB1, IL2RB, SMAD3, IL18R1, IL33, RAD50
